Paper: PMC10813990
Gene lists read by software from the paper's tables and supplementary files (Rummagene). Names were converted to human gene symbols, whatever the organism studied; row order is not kept.

Column: cancers-16-00256.nxml-Table_1-Transcription_Factor
Genes (18): ASCL1, ATF4, ATF7, BACH2, CEBPA, CTCF, E2F1, EGR1, ELF1, JUN, KLF4, MYC, NFKB1, POU1F1, SP1, TP53, XBP1, YY1
